Source: Rummagene, which extracts columns of genes from supplementary tables. Genes are given as human symbols even where the study used another organism, and not in the table's order.

Genes (2106): APEX1, PIN1, RRM2B, EIF3G, CTSD, ANXA5, CAMK2D, PSMB2, CAV2, TBC1D24, PPP3CA, COX7A1, VAT1, PGM3, MRPS25, KPNA4, SARS1, HSPB3, EIF3J, MYH7, RTN2, DEK, LMCD1, TBC1D4, TFAM, MT-ND2, CISD2, VAPA, YBX1, COQ6, GDI1, YWHAH, PPME1, SLC20A2, SGTA, TMEM245, TMEM38A, TIMCC, DCTN6, HSPB8, SUCLA2, LAMTOR2, CHMP6, PTMS, ATXN10, LIMCH1, MBNL1, CUTA, PSAP, P3H4, GMPPB, S100A10, TIMM10, EPRS1, TUBB2A, SEC61B, SYNCRIP, MCEE, VWA8, PSMD13, ARPC4, SUPV3L1, ILF3, ACY1, LMNB2, GNB2, NDUFAF2, LRPPRC, ESYT2, RPS21, ST13, HSPBP1, CACNA2D1, SYNGR2, SUOX, OBSCN, PNPT1, EIF5A, HAT1, ECPAS, BANF1, TMCO1, ADSL, ASPA, MECP2, SCP2, LETM1, MRPS21, TPPP3, PCCB, MCTS1, VPS36, PARVA, LSS, SULT1A1, CLINT1, RPL27, UGP2, PSMD3, TPD52, AK2, RASA4, ETHE1, CD99, LACTB, XPO1, MTX1, GPC1, CASQ2, CHMP5, ACTN3, CSTB, MAP3K20, KGD4, FARSB, CRYAB, CAMK2G, SELENOF, GPHN, RPLP2, EIF3M, RPL23A, UNC45B, SCO1, VCP, HARS1, KRT1, LGALS1, HIKESHI, MSI2, TMLHE, DLD, USP13, UBE2O, DCN, DCTN1, SNX5, ERMP1, PANK4, BAG3, RPL4, GHITM, ARHGDIA, ARPC5L, MAVS, BLVRA, CAPZA2, FBP1, PM20D2, BAIAP3, BCS1L, PXN, TPM2, VBP1, PSMD4, APOBEC2, PPP1R12B, XIRP1, FNTA, EIF4H, METTL26, AKAP12, PRKAA2, RAB1B, DDX6, RPS5, MYH4, RPN2, CRKL, RPA1, UBR4, CAPZB, RNH1, OGDH, MYH8, IFIT2, ATP5F1B, SCRN3, VDAC2, EIF4G1, RPL8, ARF4, LIMS3, CDV3, SDR39U1, DDAH2, SRM, NAPRT, CAPN2, FDXR, EEF2, DAG1, UBQLN2, RAB35, FBP2, GYG1, SLC25A4, TOMM70, HIBCH, APOOL, ALDH6A1, REEP5, MAPRE2, MRPL21, CTBP1, CKB, DPP7, ERLIN2, CASQ1, PRKCQ, HNRNPA2B1, ABHD14B, FABP3, YWHAQ, COPB2, ACAA1, HSP90AA1, NIPSNAP3B, CYCS, NT5C, C1QBP, ALDH16A1, PEPD, GPT, NLN, C6orf136, COA3, RAN, ALPK3, MRPL46, ZNF33A, RPS3, HNRNPDL, SH3GLB1, CAST, ATP5F1A, NDUFS5, NGLY1, GLRX, SORBS1, GLUL, VPS35, HSPA8, ATP5F1D, SSR4, LAMA2, PRXL2A, GYS1, TPI1, HPRT1, MAP2K1, PFDN4, LGALS3, NDUFB5, OSGEP, USP5, GSTO1, DHRS11, ACTR3, JPH1, COL4A1, RDX, TRMT10C, SRSF3, ATAD3A, SPPL2A, PRKRA, HNRNPH2, PHKB, EIF3K, DEPTOR, RPS15, ITGB1, CLIC5, RAB21, PLCD4, TAGLN, ACADS, NDUFB6, PHB2, ATP5PO, STT3A, HSPB2, DHRS7C, TMEM109, CMPK1, GPX3, CCDC137, PFKL, STIM1, EIF6, SNU13, COPS3, PGAM1, NXN, EIF3I, FLNC, MYBPC1, MVP, ME2, CLIP2, IARS1, FIS1, STAT5B, MPST, RHOG, COPA, PYURF, CES2, COPS8, S100A4, SEPTIN7, S100A1, MRPL53, MCM5, DIABLO, ARL6IP5, GCLM, PSMC2, COPS2, DPM3, TXNRD2, ARHGDIB, ATP5F1C, PTGR1, ZYX, TSN, TMED2, IFITM1, FAM185A, VPS25, MRPL11, BST2, ANXA6, NAPA, TMX2, MYL1, XRCC6, SPR, LAMB2, DYNLL2, OSBPL11, SQSTM1, EPB41, RPL24, TRIM54, SAMHD1, SEC22B, TIMM8A, ENO1, CA3, CAMK2B, PPP2R5A, PGLS, RPS20, ACADM, SPRED2, PPIA, FYCO1, DHRS7, DDAH1, CLTC, CZIB, CNBP, CALU, GMPR, HNRNPU, MYLK, HSD17B12, ANXA4, HLA-A, PTGR2, ARCN1, MRPL54, NDUFA1, RPS24, RPL19, CCDC124, U2AF2, FUBP1, COQ7, UBE2G1, ALDH9A1, RBP1, CBR4, DBT, SARNP, GCN1, TCAP, FGGY, HMGB2, TMX4, CLPTM1, TCEA3, HSPA5, PRKDC, FERMT2, USO1, TOLLIP, GPD1, FAH, HCFC2, FXYD1, DPYSL2, DHX9, ACYP2, TUBA8, KRT19, ERP29, PCBD2, PSMD11, SLC16A1, ABHD6, TPPP, LRMDA, MAN2C1, NDUFS4, FUS, MYL12B, ISOC1, H3-3A, TMEM143, PDCD6IP, MRPL13, NIT2, SEPTIN2, NAGK, ECHDC3, PSME4, PPP1R7, TXN2, CHCHD3, SERPINB6, PTPN11, DYNC1LI1, ARL1, LMOD2, SEC23IP, TMEM43, ZRANB2, CUL2, CAPG, XPNPEP1, MPI, AKR1C2, MB, HSPD1, RNPEP, EIF1, PALLD, ECHS1, AKR1B1, PFDN2, TUBA1B, TAGLN2, TUFM, UBE3A, RDH14, GSTM2, SLC25A42, EIF3F, CTSG, NAA50, MRPL19, RPS9, TBC1D17, PLAA, TSNAX, ALDH1L1, ENDOD1, COL15A1, CLPB, TARS3, AP2B1, NDUFB4, SYNM, TOR1AIP2, NDUFS2, RPL26, FBLN2, PSMA2, VPS29, BCL2L13, NUDT3, ENO3, DCAF6, SELENBP1, PPP2R2A, COX7A2, DCXR, CYB5R1, CP, HEBP1, FKBP4, H6PD, DUSP3, CTSZ, SFPQ, ETFA, ETFDH, OSBP, PRELP, LAMC1, PPM1A, PREB, FLNB, PPM1B, MRPL1, RPS6KA3, DMD, TNNT3, NIBAN1, FHL3, IL18, RAB18, MYPN, TRIM28, ARL3, RPL28, MOB1A, CRIP2, MRPS35, PSMC5, MAPRE1, PGK1, ITGA7, GLTP, NID2, SGCD, MT-ATP8, FNDC3A, SH3BGRL, TLN2, SEC24C, TMOD4, SLC2A4, WARS1, ATP5PF, ATP6V1B2, MLYCD, HDGFL2, ELAVL1, RTCB, MAPK1, HDGF, HLA-B, UBE2V2, PPIL3, RPS28, CSE1L, PPP3R1, SVIL, LYPLA2, ADRM1, TAPBP, TTC38, AGK, QDPR, PARVB, NDUFA7, TUBB, APRT, COMT, FAM162A, RPS11, FHOD1, PDAP1, HSPE1, CAPNS1, CMC2, PUF60, CUL3, MRPS15, GOT2, GNA11, MAP4, PEBP4, FDPS, ALAD, BCAT2, HHATL, RPS23, TPP2, CTSB, ATP5IF1, NDUFV2, DES, CD59, CSRP1, GNB1, RPS25, ME1, NDUFS6, SEC23A, PRMT1, ACSS1, MYL6B, MRI1, SSBP1, MYL2, PTGES2, TPM1, VDAC1, PRKAG1, GRB2, TLN1, SETD7, ACTA1, MMAB, ASPH, NDUFAB1, DYNC1H1, CILP, CUL5, NTPCR, TXLNB, LYPLA1, GORASP2, DNAJA3, EIF2A, CD151, FKBP1A, UBL4A, TNNC1, RPA2, ACO1, PVALB, VAMP2, DNM1L, RPL36AL, OPLAH, CACNB1, LCP1, GAPDH, EIF1AX, ACTN2, COA6, GLIPR2, PURB, MACROD1, TXNDC12, GSTM1, PIN4, PPP1CA, HNRNPL, KPNA3, CPA3, RPL35A, SERBP1, AKR1A1, EIF3E, PRKAR2A, EHD1, MFN2, MRPL22, NDUFC2, UBXN6, EIF3H, CLTB, ATP5MG, EPM2A, RPL10A, THOP1, DDT, PDHA1, EIF3B, CCT5, AKT2, SLC16A3, CFL2, HMGCL, BCAP29, APEH, MAOB, DNPEP, CALD1, IDI1, OSBPL1A, UGGT1, PDIA4, AHCYL1, PAK1, LANCL2, SAE1, PACSIN2, ADIPOQ, PDP1, DDX1, PAFAH1B2, LXN, GANAB, HSDL2, AP1G1, IPO7, SNX2, ALDH1A1, G3BP1, PSMA7, COX7A2L, SNCA, MCCC2, UBQLN1, NEB, MRRF, COQ9, NT5C3A, KRT2, DNAJA2, JPT1, IMPA1, BROX, RABL3, UTRN, ATP1A2, PPID, DDX17, ACAD9, KLHDC8B, CARNS1, FAHD2A, S100A8, PSMB1, SYNPO2L, ADH5, ATPAF2, ENSA, NUDC, RPLP0, PFN1, TECR, PPP3CB, EIF4A2, SAMM50, SPTBN1, SEC13, DCTN2, NRAP, AIMP2, SMYD1, CLUH, PCBD1, TPSB2, SPRYD4, NUCLEOLIN, WBP2, RTRAF, FN3KRP, ALDH1B1, NONO, SLC25A46, KRT14, HSCB, CAND1, CLCC1, KDM5B, SURF4, MT-ND3, FECH, UCHL5, CRELD1, NMT1, LRRC40, RNF7, UCHL3, PTER, ADHFE1, BCAM, FAHD1, TPM3, ATP5ME, UBE2D1, SFXN4, PKM, SPCS1, TRIP10, PIP4K2B, FABP4, MRPL12, HSPB7, COPS6, LAMTOR1, PSMB3, UFD1, ERP44, COX6C, IQGAP1, HSD17B8, EML2, FLT1, CAP1, SLC25A5, SNRNP70, DRG2, COX5B, PIAS2, PGM5, SARS2, USP9X, EIF2B4, NAMPT, ADSS1, SF1, PRKAR1A, EIF3D, CAPZA1, SUGT1, SSB, RRAS, ATP2A1, NFIC, EMC2, ACTR2, CUL4A, UBE2N, GSK3B, ACADSB, ECHDC2, TMEM14C, CSRP3, CCT6A, NUDT19, UQCC5, NDUFA11, NAE1, ATP2A3, VPS26A, DTD1, VAPB, DHRS7B, CACNA1S, PLN, PREP, PLEC, MPC1, LASP1, YWHAB, RAB5C, SEPTIN9, CA2, ELMOD2, EIF4E, NARS1, MYO18A, FTH1, LDB3, DNAJC11, BGN, PTGES3, DCUN1D1, THNSL1, PEX11B, ADIRF, LAT, ACTR1A, STX7, PDPR, SDHA, S100A9, GPT2, MRPL9, SEPTIN11, PLS3, PSMD8, VPS4B, MAP2K2, PCYT1A, TMOD1, CLIC1, RPS12, PHKG1, ABHD10, DCPS, AUH, AMPD1, MIEN1, COL1A2, PLPBP, ABCE1, MT2A, S100A11, NDUFAF4, SNRPA, CCDC47, MPC2, MAT2B, RABEP1, ARPC5, FTL, NIT1, PKIA, TMEM120A, SPEG, H1-0, YWHAZ, SH3BGRL3, SLC37A4, ASPSCR1, IFT81, AGO2, ARF5, MRPL50, CANX, NAA15, VCAN, MSN, SUB1, NME1, ISCA2, ACAD8, EHBP1L1, EIF2S2, SMIM20, ATL2, UQCRQ, SERPINF2, IDE, CCT8, AASDHPPT, NUP133, VPS4A, ARL8B, RNF123, RPL38, HRC, PSMD12, PAFAH1B3, LARS1, DCTN3, SLC25A12, UQCRB, CAMK2A, SYNE2, RDH13, LDHA, MDH1, TMEM70, PCYOX1, PPA2, NDUFS3, NAA10, GNPDA1, BOLA2, HSP90B1, BZW1, CBR1, MICU1, MSRB3, PRDX3, NAXE, MYH3, AZGP1, CSTA, BTF3L4, CAPN1, ATP6V1A, CST3, MYH1, MCCC1, DCTN4, NAP1L4, KIF5B, SCRN2, RAB11B, TNNT1, ACAT1, PDXK, L2HGDH, EIF3L, CHCHD4, DHX15, PA2G4, MAP2K3, NID1, NDUFS8, STOML2, TNNI1, ARIH1, RIDA, SH3BGR, FN3K, G3BP2, PDLIM1, PSMD9, SNX6, RSU1, TXNRD1, ACADVL, EIF3C, COL18A1, SESN1, TMPO, TPT1, GDI2, NPC2, NDUFA12, PAFAH2, IMPA2, NDUFA3, AP2A1, RMDN1, RPS6, NNT, CHP1, NIF3L1, KLHL40, SNX12, TES, TPD52L2, GLOD4, CAVIN1, SYNJ2, PSMC6, EFEMP1, GAPDHS, SERPINF1, HNRNPK, TOR1AIP1, FAM120A, ACOT1, HNRNPA3, TIMM8B, COL6A3, LRBA, CD47, DMAC2L, CUL1, AP1B1, ARPC2, SNRPD2, UQCRC1, CCT7, HAGH, PPP1R2, LMOD3, IDH3B, HSP90AB1, TACO1, AHCYL2, PELO, RPL18, RPL35, RPS27A, RAP1A, NUBP1, PCYT2, FKBP5, MYCBP, DENR, ACP1, TXNDC5, PITRM1, B2M, TUBA4A, MOGS, KYAT3, RAD23A, EWSR1, VWF, ACOT13, GBP2, ACSS2, GGCT, TIAL1, MYBPH, PSMC1, PHKA2, NUDCD2, NUDT2, GNAI2, PAIP1, HSD17B4, WARS2, PSMC4, F13A1, ILK, AARSD1, TYMP, LRRC20, MUSTN1, LYRM7, MT-CO1, SYNPO, SPATA20, ASS1, USP47, NIPSNAP2, DBI, PGM1, SF3B2, NUCKS1, ARPC1B, RPL31, IDH1, NAP1L1, ABHD16A, PARK7, MAPK3, DCD, RPL5, RTN3, SGCA, RRAS2, RNF114, CPT1A, PPP1CB, TMEM230, ENOPH1, TNNI2, EMC3, NDUFA10, HSD17B10, RPS7, LMAN1, GLRX5, SRSF1, PLCL1, UBE2K, NFS1, GNG12, UBE2B, PSMC3, TSFM, ATP6V1H, MYL3, DYSF, RTN4IP1, UQCRFS1, EEF2K, NDUFA6, UBE2V1, NPM1, CDS2, TPM4, SYNPO2, EIF4A1, TOM1, PLIN5, EIF3A, CELF1, BPNT1, MT-ND4, PMPCA, ARAF, SUMO2, DEFA3, AK3, VIM, TUBB6, CALM1, LCMT1, NUDT16, EPDR1, SNX3, KPNB1, HSPA1A, SEC31A, PURA, SGCB, GART, HK1, GALM, HINT1, RPA3, COX17, DDX39B, PFN2, SNTB2, MOCS2, DDX19A, DPP3, RAB7A, MYOZ2, TATDN1, ERI3, RPS2, CMYA5, UQCRC2, CTNNA1, UBE2Z, COL14A1, PMM2, MAOA, KPNA6, RTN4, DPT, COQ10A, PCCA, FLOT2, CHDH, ANK3, RGS12, ALDH5A1, GABARAPL2, PPP5C, PSMB7, ANK2, ALKBH3, NUDT9, CSNK2A1, PNPO, GAMT, ASAH1, IDH3G, GPD1L, SEC61A1, EEF1A1, PPIB, DTNA, COXFA4, CACNB3, NEDD8, COPS7A, CCT3, EDF1, MARCKS, THRB, DYNC1LI2, THAP4, TMEM63A, SLK, COL4A2, JSRP1, PRDX4, LAMP2, MARS1, RAP1B, SLC35A4, ALYREF, STOM, IARS2, TST, KTN1, AP1M1, PRMT5, HYOU1, FXR1, RACK1, UBA2, COX6A2, RPL3L, MTM1, TARDBP, EGLN1, RPL7, TMEM11, MYH13, ARPP19, FSCN1, TMED9, DGLUCY, NSFL1C, LTA4H, RNF181, ATP1B1, MYOT, ATP2B4, SRI, MYH9, HSPB6, NPEPL1, MRPL37, YWHAE, ACTN4, SSU72, FLNA, HSPA4, APOL2, PITHD1, LPCAT3, MRPL38, MPP1, MYL6, NDUFB7, SCARB2, VPS13C, NDUFV1, RALA, MT-ND5, SET, GRHPR, TFRC, BCO2, SOD1, HSPB1, DLST, WDR77, RPL34, USP15, SELENOW, ATP5F1E, SRPRB, PRDX6, PDK1, TRIM25, MTDH, TOMM5, OPA1, MT-CO2, RPL12, P4HB, ANP32A, LDHD, ANK1, SSPN, SDHC, ADPRHL1, EEF1D, NTMT1, MAP1LC3B2, MAPK13, ART3, AMPD3, SDHD, TCP1, XRCC5, IMPDH2, NDUFV3, SNF8, RPL11, MTARC2, MTHFD1, HSPG2, LONP1, PRPS1, HNRNPM, SNRPD3, COPS4, DYNLRB1, MTX2, NEXN, MAT2A, NDUFS1, CAT, COQ10B, YWHAG, TXNDC17, ROMO1, MYOM2, KHSRP, ESD, CRAT, SBDS, AP2M1, CAB39, EIF2S1, DARS1, NPLOC4, MT-CO3, MIF, PRUNE1, PGRMC1, OTUB1, ACSF2, ANXA3, LRRC47, FUNDC2, AGL, CPT1B, RPL18A, COMMD7, TIGAR, PPP1R14B, MYH2, FN1, ABLIM2, APOO, LRPAP1, MAPK12, CKM, CORO1B, TALDO1, RPS10, LIMS1, MECR, SLC25A13, PARP1, HP1BP3, RAB5B, BAG2, GSK3A, S100A6, RPS3A, ECI1, PSMD6, RAB2A, EHD4, TOM1L2, NDUFB9, ARPC1A, RPL30, CPNE3, EPHX1, ACTN1, ANXA1, RAC1, DECR1, RRAD, MMP24OS, CHCHD7, UFM1, RAD23B, UBE2L3, PREX1, SNTB1, NDUFB11, NOMO2, FKBP2, TXN, CAP2, CRYBG3, TRDN, DCAF8, GCDH, OCIAD1, PPIC, SOD2, PCBP2, PTRHD1, SLC25A6, NDUFB3, PFKM, HEBP2, SDHB, RCSD1, TNMD, RABGGTA, SAR1B, KRT8, BDH1, COQ8A, MXRA7, PGRMC2, IPO5, TGFBI, METAP2, RTCA, DHRS4, COL3A1, AKR1C1, RPS27, HNRNPH1, DCTN5, AIMP1, BABAM2, PSME2, AGMAT, PLGRKT, CDC34, RPL17, LDHB, NDUFA5, TRAPPC3, SRL, COPG1, EEFSEC, PLP2, CS, SHMT1, CSNK2B, GSTZ1, SZRD1, TSG101, KCTD12, KLHL41, UBA1, FDX1, TRMT112, TFG, LRG1, RPS4X, ADSS2, OXCT1, GSPT1, OXSR1, ESYT1, ALDH3A2, ARIH2, CYB5R3, UBXN4, COX7C, SRP14, CHCHD2, RDH11, MYBPC2, PCMT1, RARS1, MTCH2, UBE2I, IDH3A, SAR1A, SMPX, ATP5PB, HUWE1, QKI, GNAS, MGST2, DNAJB4, PDXP, CLIC4, COX4I1, LAP3, RAB12, PCNP, HDDC2, AIFM1, SLC27A1, GSTM3, RBL1, CORO6, TIMM50, PLIN3, PFKFB1, DNAJB2, LMNA, TARS1, KRT18, PRKAB2, NIPSNAP3A, SMTN, CHMP1B, PPP6R1, LUM, COASY, TKT, AKR7A2, CARS1, EMC1, NFU1, VPS28, ATP2A2, PPA1, DCTPP1, RPL13A, TMT1A, BCKDHA, GALK1, CLASP2, XPO7, PITPNA, NUBPL, PFDN6, TTN, NDRG2, UFL1, SIRT3, PDLIM3, FBLN1, GSTK1, GAA, SMTNL1, DYNC1I2, ZBTB9, MICU2, GPS1, SFXN1, CALR, CD81, BABAM1, HNRNPR, IAH1, FHL1, TSLIG3B, ACO2, DDOST, HMGB1, RPL10, TMED1, RPL29, ACOT2, FSD2, STX4, TOMM22, NACA, SQOR, GPD2, NIPSNAP1, RPL15, NDUFA9, ABRAXAS2, PUDP, CYC1, PDCD5, MYOF, CPPED1, CLU, PTMA, CSDE1, ACSL3, GSR, PPIL1, PSMD2, RPLP1, DLAT, PHPT1, DDRGK1, RPL32, COL6A2, MDH2, CPNE1, MYH11, TBCB, HINT2, RAB6A, ANXA11, BKGD, ACTB, PIP4K2A, COQ3, MYL9, IVD, FLOT1, BPGM, PSMD7, UQCR10, SPTAN1, PSMA6, TIMM21, NUTF2, PSMB5, UTP15, SERPING1, SLMAP, SLC1A4, HSPA9, RHOA, GPI, CACNG1, CDC37, PAFAH1B1, SLC25A3, VPS13A, ENDOG, JCHAIN, RBM3, PDLIM7, COPS7B, TRAP1, COL1A1, SGCG, PPP2CA, HIBADH, CRYZ, PSMB6, ALDOA, SLC29A1, OSTC, SND1, RBKS, GBE1, PSMB4, STRN3, STUB1, FABP5, ERO1A, LYPLAL1, COPS5, ACSL1, ALDOC, KLC1, MRPL40, CAV1, TIMM13, BLVRB, GLUD1, YBX3, PFDN5, LSM8, LAMP1, VARS1, MCU, ADD1, FLG2, PFKFB2, BLMH, HADHB, USP24, NDUFS7, CISD1, VDAC3, CDH13, NDUFB10, MYO6, GUK1, AKR1C3, PSME1, MYOM1, TSPAN8, CD38, EPHA2, TSLIG3A, IMPACT, PBXIP1, SIRT5, BSG, PSMF1, IDH2, UBE2F, STAT3, HNRNPA1, FXN, UBAC1, MMUT, UQCR11, ABCF1, MT-ND1, MYH14, CACYBP, CAVIN4, RAB10, MT-ATP6, ECH1, NADK2, PADI2, BTF3, DNAJA4, PICALM, UQCRH, TBCA, ISOC2, AKAP1, NME2, GPX1, PFDN1, JUP, ELOB, MYOZ3, BBS4, ARHGAP1, ALDH7A1, ELOC, OXSM, PRKAA1, ETFRF1, UBL5, FH, SPAG9, MRPL47, CCT4, AAMP, ATP6V1G1, DPYSL3, RPN1, COQ5, QARS1, IMMT, RPL7A, JAGN1, TMA7, APPL1, GCSH, TGM2, TIPRL, SNAP29, GLRX3, THEM6, RPS19, NDUFA13, RPS16, CCT2, HACL2, DHCR24, ATAD1, SYNJ2BP, HSPA14, TTR, JPH2, PDHB, PHYKPL, TXNL1, PDK2, SLC44A2, PTCD3, RPL36, ATIC, HDHD2, PABPC4, C11orf68, PPIF, BCAP31, MRPS18A, TMX3, ARF1, MLX, AHCY, MSRB2, MAP2K4, YARS1, PRDX5, MAPRE3, MLEC, COX11, TNS1, CLEC3B, KRT5, GSS, UBE2M, DSTN, RPS18, STRAP, CDC42, DENND5A, AK1, LANCL1, GFM1, EIF5, KARS1, TSPO, GMPR2, MDP1, TIMM9, PMPCB, SNCG, ERH, STK38, EMD, MYO1C, HBS1L, RPL13, CNIH4, RPL14, BIN1, PRKCSH, RUVBL2, PGD, ENO2, HADHA, CAND2, GRSF1, LTBP3, APOD, CHMP2A, EIF2B1, MOB4, CMBL, DDX3X, PRDX1, CPT2, ASMTL, ETFB, RPSA, CHMP2B, H2BC4, BAG6, TWF2, AHNAK, RPL6, ADI1, PDHX, GLO1, TIMM44, TMEM205, MAPT, NDUFB8, IST1, SLC25A20, SNTA1, NEK7, GPX4, NES, HDHD5, ATP1A1, EZR, VTA1, CAPRIN1, STXBP3, BZW2, PRKACA, CKAP4, STBD1, COX7B, PHKA1, COX6B1, MYOM3, ACOT9, SCFD1, PRPSAP1, PSMD10, KYAT1, SUCLG1, OLA1, MAP2K6, PDE4DIP, PEBP1, NEK9, TOMM40, UBXN1, EEF1A2, CYB5A, NUMA1, RBBP7, PSMD14, PDIA6, CKMT2, THBS4, MTPN, AAMDC, MARCHF5, EIF4B, UBAP2L, RPL37A, EEA1, CUTC, ANKRD2, NHLRC2, DAZAP1, SLIRP, PLIN4, ERAP1, NPEPPS, MMGT1, DDB1, NDUFA2, PCBP1, S100A16, NDUFB1, DNM2, GSTP1, OPA3, CNPY2, PACSIN3, RPS14, MRPL36, TMEM198, UBE3C, PAICS, PTPA, DNPH1, SERPINH1, SLC25A24, ACAA2, RYR1, ABHD11, MICOS13, S100A13, SHMT2, ACACA, SKP1, TSC22D1, FBN1, CARM1, TUBB4B, SRSF11, PSMA1, PRKG1, RPS13, PPP1CC, HMOX1, LNPK, EHD2, GSN, AHSA1, PRDX2, LPP, YKT6, COBL, TBCE, RPL23, RPS26, RPL27A, HINT3, MGST3, CBX3, TMX1, GOT1, MICOS10, BUB3, PPP1R3A, ATP5MF, MTIF2, DDI2, MTAP, RPS15A, EML1, APMAP, TNPO1, PTRH2, MEMO1, CNDP2, CAVIN2, PALMD, PSMD1, NLRX1, RPL22, DBNL, ADK, ATP6V1E1, SORD, EPS15L1, TMED10, EIF4G2, SYPL1, FARSA, TRIM72, ECI2, TACC2, MRPL4, KRT10, HGS, RAB1A, COL6A1, PGAM5, STIP1, TKFC, UBN2, TNNC2, STAC3, PEA15, HNRNPD, PSMA4, ANXA7, PLEKHF1, WDR44, EIF2S3, CARS2, EEF1G, ATP5PD, CLPP, TMEM126A, EIF2B3, APOE, SCCPDH, RPL3, SPTB, IBA57, FKBP3, PABPC1, NT5C1A, SERPINB1, CYB5B, DCPH1, COMMD6, NOL3, ATP2B1, DNAJA1, COL7A1, ALDH4A1, OPTN, CHMP4B, PSMA5, KPNA1, RPS8, SLC25A11, MFN1, PAK2, PSMA3, DYNLT1, NDUFA8, PGP, TMSB4X, GARS1, MYLK2, ADH1B, SYPL2, PDLIM5, HLA-DRB1, RAB14, NSF, PYGB, NQO2, LUC7L2, HADH, RPS17, DAD1, HSPA2, PGAM2, HDLBP, RBP4, MRPS5, EEF1B2, ANXA2, PYGL, COX8A, ETF1, AFG3L2, VCL, CD36, PRPSAP2, NAXD, SUCLG2, SOD3, HNRNPH3, PPTC7, PPP2R1A, UBE2D3, UBE2R2, COX5A, CFL1, PYGM, SH3GLB2, HCCS, CTTN, AARS1, LACTB2, USP14, JPT2, MRPS18B, DYNLL1, WDR1, UCHL1, MYOZ1, PLIN2, PDIA3, ERGIC1, ALDH2, CAPN3, CLIP1
Column: PHY2-14-e71141-s022.xlsx-panel_H-gene; PHY2-14-e71141-s010.xlsx-panel_B_logfc_long-gene; PHY2-14-e71141-s020.xlsx-SUPP_panel_C_ma-gene; PHY2-14-e71141-s014.xlsx-panel_C_trajectory_prot-gene; PHY2-14-e71141-s005.xlsx-WGCNA_module_assignments-gene; and 10 more

Genes (438): MRPL50, HMOX1, HLA-B, RBBP7, USP47, PCNP, PPP6R1, ARPC2, CLPB, PDXP, FNDC3A, VAMP2, FLG2, LAMTOR1, TCEA3, KCTD12, TBCE, UBXN4, SEC23IP, RABL3, TIGAR, SOD3, TKT, PPIC, DCTN3, SLC27A1, RBP4, TKFC, RDH11, ETFRF1, TYMP, SNRNP70, MARS1, GAPDHS, ABLIM2, PITHD1, SRM, MRPL53, ATP2B1, TIMM8B, TMEM14C, EHD4, PPP2R5A, ADIRF, PITPNA, FAM185A, PXN, MYL9, PLCL1, MICOS10, MRPL11, UBE2G1, MRPL46, CLIP2, LYPLAL1, FBLN1, SERPINH1, TRAPPC3, AKT2, LXN, DPP7, ARPC1B, TBC1D24, SNX5, EMC1, UBQLN2, CTSZ, KTN1, MRPL47, EFEMP1, SAE1, ARPC5, APOE, SRSF11, MXRA7, TOMM5, TOR1AIP2, DNAJA3, USP9X, IQGAP1, RNF181, MRPL22, DYNC1LI2, VPS13C, PEBP4, CAPRIN1, LRRC40, ARL1, CLPTM1, TES, RRM2B, PTMA, BUB3, G3BP2, OXCT1, TOR1AIP1, CLCC1, ZBTB9, SLK, TRMT112, PYURF, G3BP1, NUDT16, SF1, CTSG, IFITM1, THEM6, ELAVL1, TSLIG3A, SLC2A4, LRPAP1, DPT, DTD1, PREX1, NADK2, AAMP, RTRAF, NUBP1, TXNDC12, OXSM, NLN, CYB5A, SORD, COX7A2L, PHYKPL, DCTPP1, UBE2O, KLC1, UBQLN1, SEPTIN9, CLUH, DBNL, DAD1, GUK1, LASP1, UBA2, FDXR, FDX1, IFT81, SNF8, GBP2, MRPS35, HNRNPM, SEC31A, DHRS4, SLC29A1, SCRN3, PGRMC1, SNCA, TPD52, VPS13A, TIMCC, CSTA, RBP1, ACSS1, TMX2, MMP24OS, BROX, DPM3, COL18A1, MRPS21, PLIN5, FBLN2, TMEM120A, SSR4, EIF2B1, GCN1, APMAP, RPL32, DCTN5, HGS, COL15A1, CORO1B, TBC1D4, VPS29, HSPA14, HDLBP, ERMP1, COPS7B, NEK9, EPB41, VPS4B, THBS4, MRPL38, CLPP, MRPL12, UQCC5, CD81, MLYCD, MRPL54, ARIH2, RTN4IP1, STK38, OSBPL11, SEC61B, GPHN, MPP1, SUPV3L1, MRRF, CHMP6, TMED1, HNRNPH2, SCFD1, SSU72, ETHE1, MECP2, CAV2, DEK, PCYT2, PICALM, RPA2, MRPL21, PPP1R12B, CHCHD4, GSK3A, PAFAH1B2, S100A16, SNCG, GLTP, SH3GLB2, GNA11, MICU2, SLC25A42, PACSIN2, CTTN, XPO7, MRI1, PRKCQ, MCEE, FAM120A, PLEKHF1, CCDC47, PUF60, NAA10, PRPSAP1, VWA8, TMPO, ARAF, MFN1, EWSR1, UBE3C, ALDH16A1, ARIH1, ASMTL, COMMD6, UBAP2L, HDGFL2, RAP1A, NMT1, ABHD16A, ERH, USP24, CNPY2, ADD1, RPL27, NFU1, PEA15, NID2, LRG1, SPATA20, SPCS1, IL18, MMGT1, NAA15, FGGY, AKAP12, NDUFAF2, JUP, CLINT1, TTC38, GLIPR2, TMX3, NUDT2, TRIM25, EGLN1, CLASP2, WDR44, ADI1, FN1, PAK1, COMMD7, SLC25A46, SPAG9, MSRB3, PURB, DAZAP1, SFXN4, ELMOD2, F13A1, TARS1, PARVA, MOB4, CISD2, PSME4, GLUL, USP13, JCHAIN, BABAM1, ATP6V1H, EIF3H, MCCC2, NPC2, CHMP5, TGFBI, CARS1, CKAP4, PEX11B, FN3KRP, RRAD, PTRH2, NES, NFS1, SQOR, TARS3, ASS1, PLP2, CAPG, EIF2B4, TSNAX, SRSF1, MTIF2, MYH8, AASDHPPT, ACOT1, MOB1A, OSTC, MRPS5, PDK2, OSGEP, MAPK13, MYCBP, MRPL40, NUDT19, SRSF3, MRPS18A, MRPS15, ARL3, ALYREF, MAP1LC3B2, CBX3, MOGS, PPTC7, KYAT3, DHRS11, SARNP, ASPSCR1, ATPAF2, PPME1, PIP4K2A, TMEM230, MDP1, HACL2, MSRB2, UBE2F, ESYT2, EEFSEC, RAB35, AKAP1, EPS15L1, RDH13, RPL3, TFRC, UBR4, UBXN6, SORBS1, PRUNE1, AP1B1, LAMTOR2, VWF, SLC1A4, MRPL4, BAG6, AP1G1, C6orf136, STX4, ATXN10, GPT2, LMOD3, UBL4A, EIF2B3, BCS1L, NUBPL, WARS2, DNAJA1, ERGIC1, CALD1, PDPR, BCO2, SELENOF, MMAB, PPID, DCTN6, EEF2K, PMPCA, TSC22D1, NUDT9, UFM1, COBL, PTER, CTNNA1, SAMHD1, ARPC5L, NTMT1, UBE2Z, CILP, DCPS, PVALB, COPB2, PALMD, RHOG, QKI, TPPP, MRPL19, DRG2, BAG2, HSCB, SEC61A1, LIMS3, CHDH, PPP1CC, AGK, TAPBP, VPS36, CELF1, MRPL13, DHX15, DHCR24, CARS2, MYOZ3, MVP, THNSL1, MRPL9, JPT2, SNAP29, SSB, IMPACT, ALKBH3, RABEP1
Column: PHY2-14-e71141-s022.xlsx-panel_L-gene; PHY2-14-e71141-s019.xlsx-mnar_audit-gene

Paper: PMC13655361 (part 1 of 5)
